Paper: PMC4544832
Source: Rummagene, which extracts columns of genes from supplementary tables. Genes are given as human symbols even where the study used another organism, and not in the table's order.

Column: v1.xml-Table_1-Gene
Genes (8): FUS, PFN1, UBQLN2, OPTN, SQSTM1, TARDBP, VCP, SOD1

Column: v1.xml-Table_2-Gene
Genes (13): ALS2, SPG11, VAPB, FIG4, HNRNPA1, NEFH, ATXN2, SETX, HNRNPA2B1, DCTN1, ANG, ELP3, CHMP2B
